Paper: PMC12833541
Source: Rummagene, which extracts columns of genes from supplementary tables. Genes are given as human symbols even where the study used another organism, and not in the table's order.

Column: noaf141_supplementary_tables_1-4.docx-0-NPHD2022A_panel
Genes (27): ATXN1L, ATR, ABL1, AKT2, BRAF, ARID1A, AIP, ATXN1, ARID1B, AIFM3, BRPF1, AKT1, BAP1, AURKA, ACVR1, BRCA1, BRCA2, BCOR, AR, ATM, ATRX, BRPF3, ARID2, ALK, AKT3, ASXL1, APC

Column: noaf141_supplementary_tables_1-4.docx-0-NPHD2022A_panel_1
Genes (30): DICER1, BLM, DAXX, CHD7, DDX3X, CDK4, CTDNEP1, EED, DOT1L, CDKN2C, DGCR8, EPAS1, CEBPA, CREBBP, CDH1, CTCF, COL2A1, CTNNB1, CCND1, CIC, CCND2, CDK6, CDKN2A, CSF1R, DDR1, D2HGDH, DROSHA, CHEK2, EGFR, EIF1AX

Column: noaf141_supplementary_tables_1-4.docx-0-NPHD2022A_panel_2
Genes (29): GNAQ, ERCC5, EZHIP, ERBB2, GNAS, H2AX, GABRA6, H3-3B, FOXO3, FOXR2, ERCC4, FGFR3, H3-3A, H3C3, GNA11, FGFR2, FLT3, GPR161, FGFR4, ETS1, ETV1, H3C2, FBXW7, GSE1, ESR1, EWSR1, FUBP1, EZH2, FGFR1

Column: noaf141_supplementary_tables_1-4.docx-0-NPHD2022A_panel_3
Genes (32): ELP1, HRAS, KMT2C, FANCD2, IDH1, KRAS, KIT, HNRNPK, KMT2D, KMT2B, KCNK12, H3C3, HNF1A, HDAC2, FANCA, KLK1, KDM6A, KLF4, HTRA1, IDO2, LRRFIP2, KBTBD4, HSP90AA1, IST1, IDH2, LDB1, H3C2, H3-3A, JAK3, KDR, JAK2, GLI1

Column: noaf141_supplementary_tables_1-4.docx-0-NPHD2022A_panel_4
Genes (25): NAB2, MLH1, MYL1, MEN1, MRE11, MYC, MSH6, MDM4, NDRG2, MYB, MTOR, MGMT, MYCN, NBN, JUN, NF1, KLF4, MSH2, MET, MYBL1, MPL, NDUFS3, MN1, MDM2, LZTR1

Column: noaf141_supplementary_tables_1-4.docx-0-NPHD2022A_panel_5
Genes (31): PIK3CA, PIK3C2B, PIK3C2G, MYC, PAX6, NTRK2, PIK3CG, PPM1D, POLE, PALB2, NBN, PAX5, PPL, PBRM1, PHOX2B, PTCH1, PDGFRA, PRKCA, PAX8, PLCH1, PCDH8, MYCN, NOTCH1, PIK3R1, PRKAR1A, NRAS, POLD1, PLXNB1, PIK3R2, PMS2, NF2

Column: noaf141_supplementary_tables_1-4.docx-0-NPHD2022A_panel_6
Genes (28): STAT3, RET, PTEN, SMARCB1, SMARCA2, RB1, PTPN11, RAF1, STAT5A, SETD2, SMARCD1, SPRED1, SMARCD2, UQCC5, PTCH2, PTPMT1, SMO, SH3PXD2A, SMARCA4, SMARCE1, ROS1, RAD50, SMARCD3, SF3B1, RBPJ, SDCCAG8, RELA, SMAD4

Column: noaf141_supplementary_tables_1-4.docx-0-NPHD2022A_panel_7
Genes (19): ZIC1, YAP1, TSC1, STAT6, VHL, SUFU, TCF4, TERT, TP53, STAG2, SRP19, SUZ12, ZMYM3, ZIC4, WT1, TRAF7, TSPAN31, TSC2, TBR1
